Paper: PMC5679136
Source: Rummagene, which extracts columns of genes from supplementary tables. Genes are given as human symbols even where the study used another organism, and not in the table's order.

Column: mmc14.docx-0-2; mmc6.docx-0-Supplemental_Table_2_SNPs_analysed_in_the_proinsulin-associated_loci_4
Caption: Supplementary Table 10
Genes (9): ARAP1, LARP6, MADD, PCSK1, SGSM2, SLC30A8, SNX7, TCF7L2, VPS13C
